Gene lists read by software from the paper's tables and supplementary files (Rummagene). Names were converted to human gene symbols, whatever the organism studied; row order is not kept.

Genes (12): AGPAT2, CBR3, GLA, AKR1B1, TKFC, LPL, AGK, RMDN1, ACBD6, RMDN3, AKR1E2, AKR1B15
Column: fphys-13-885030.nxml--Name
Caption: (AKR1B10L, AKR1B1L, AKR1B1, AKR, and AKR1E2) were significantly enriched in the folate biosynthesis pathway (**Table 3**)  Pathway relationship networks of DEPs enriched in the glycerolipid metabolism pathway and folate biosynthesis pathwayLPLTKFCAGKGLAAKRAKR1B10LAKR1B1LAKR1B1AKR1E2ACBD6AGPAT2RMDN1RMDN3NADB-LER5CBR3

Paper: PMC9099287
